Gene lists read by software from the paper's tables and supplementary files (Rummagene). Names were converted to human gene symbols, whatever the organism studied; row order is not kept.

Genes (9): COMT, DRD1, DRD2, DRD3, DRD4, GABRB3, MAOA, OPRM1, SLC6A3
Column: nihms-1597218.nxml--Gene
Caption: non-SUD controls associate as risk for prediction for drug and alcohol severity and dependence (**Table 2**)  Represents the GARS Polymorphisms and only positive case –control association and longitudinal studiesDRD1DRD2DRD3DRD4DAT1COMTOPRM1GABRB3MAOASLC6A4(5HTTLPR)

Paper: PMC7891477
